Paper: PMC10183566
Gene lists read by software from the paper's tables and supplementary files (Rummagene). Names were converted to human gene symbols, whatever the organism studied; row order is not kept.

Column: Table_2.xlsx-Supplemental_Table_2-Unnamed_0
Caption: yellow made up one category, while the other category included blue and turquoise ( **Supplemental Table 2**)  Click here for additional data file
Genes (128): MEOX2, ZNF763, SCML4, ETS1, HLX, ZNF454, ZNF80, ZNF665, NR3C2, LYL1, SETDB2, SNAI3, ZNF793, RUNX1T1, ZNF438, TRIM22, IRX4, NR5A2, ZFP2, FOXP1, ZEB2, FOXE1, ZNF737, HSF5, TFEB, ZNF385D, ZNF135, BNC2, MITF, LMO2, ZNF442, BARX1, ZBTB46, ERG, ZNF491, SMAD7, IRF1, ZNF93, CREBL2, HEYL, SKI, SP100, ZNF583, TBX2, ETV1, SOX17, ZNF423, ZFP28, ZNF880, MYOCD, ZNF677, HOXB7, ZNF582, KLF2, PRDM6, TBX4, ZNF671, PEG3, IRF8, SPIB, FLI1, ZNF347, ZNF804A, ZNF439, ZNF486, TFEC, SOX18, KAT2B, ZEB1, ZNF366, ZNF415, STAT5A, DLX6, GATA5, SPI1, TAL1, ZNF493, FOXF1, ZNF608, PGR, ZNF521, ESR1, ZNF471, IKZF1, HIVEP3, ZNF418, VENTX, ZNF682, ZBTB47, CBFA2T3, TCF21, ZNF831, GLIS2, BHLHE41, FOXP3, TBX5, ZNF578, KLF17, BCL6B, ZNF835, BATF2, PAX5, SALL1, EN1, ZFPM2, ZSCAN18, PRRX1, CIITA, ZBTB32, AR, AKNA, JAZF1, ZNF540, ZNF844, TBX21, ZNF441, PRDM16, ZNF429, MEF2C, ZNF626, NFATC2, ZNF43, PKNOX2, ZNF69, HIC1, GATA6, EBF1, NR2F1

Column: Table_6.xlsx-TF_target_STRING-node1
Caption: network of the five TFs were analyzed using STRING ( Figure 7E ) ( **Supplemental Table 6**)  Click here for additional data file
Genes (40): STK40, DLEU7, PAX6, STRIP1, KHDRBS2, CDH2, PHF11, HDAC1, BAZ2A, ATF7IP, ZNF367, PLOD2, EWSR1, CDH1, TWIST2, SLC13A5, FAM78A, ETV1, RIMS4, MAPKAPK2, MAPK11, ZNF831, ALKAL1, SETDB2, PCDHAC1, AR, MTA3, LRRC61, AIRIM, PRAC1, SNAI3, MBD3, CIMAP1B, ARL14EPL, IFFO1, TMPRSS2, CAMKMT, DET1, ZNF540, SCML4

Column: Table_6.xlsx-TF_target_STRING-node2
Caption: network of the five TFs were analyzed using STRING ( Figure 7E ) ( **Supplemental Table 6**)  Click here for additional data file
Genes (40): RIMS4, CDH2, KHDRBS2, ATF7IP, ETV1, ZDHHC12, SLC13A5, MAPKAPK2, PCDHAC1, SNAI3, ACTR3C, FAM78A, PLOD2, AIRIM, SETDB2, TMPRSS2, ARL14EP, MTA3, EWSR1, ZNF560, TRIM28, AR, PIWIL3, COP1, PLOD3, LRRC61, PAX6, STK40, ALKAL1, RNF166, TMED3, PRAC1, GRM6, CDH1, SCML4, MAPK14, TWIST1, HDAC1, STEAP1, MAPK11

Column: Table_1.xlsx-Difference_expression_TF_gene-Unnamed_0; Table_1.xlsx-Difference_expression_TF_gene-name
Caption: >1.5 and p < 0.05; 8840 DEGs were identified. In total, 725 TFs ( **Supplemental Table 1**)  Click here for additional data file
Genes (722): ZNF582, HOXA11, PAX7, NR2E1, ZNF671, HMX2, NR4A3, IRF8, AHCTF1, HOXB5, CBFA2T3, RFX4, PAX9, NKX2-5, BNC2, ZNF488, TRIM22, KLF13, MECOM, RXRG, SALL3, CENPA, PIR, TEAD1, HMX1, BARX1, DLX5, E2F8, ETV5, HOXC13, CRABP2, TP63, SP8, ZNF442, TBL1X, SIX2, HOPX, SOX12, MLXIPL, HIF1A, MAFF, ZNF219, NOTCH3, ZNF687, PARP1, TIGD2, DLX2, PDX1, ZNF429, ZNF532, ZNF107, NSD2, ZNF485, ZNF135, GATA6, ZNF415, ZIC3, SCD5, ARNT2, ZBTB9, FOXN3, HOXA7, ELF5, IRF6, ZNF3, BNC1, NFIB, KAT2B, THAP8, HDAC1, MSC, OSR2, FBXL19, PHF8, ZNF365, ZNF326, LHX8, SERTAD1, ID2, POLR1A, ZFHX4, HSF1, ZNF660, PER1, ZNF493, ZNF491, DMRTA2, DNMT1, NFIX, ZFP92, CDX2, ZNF512B, HNF4G, FOXK2, FOXO3, PTTG1, ZBTB35, TFAP2D, BRCA1, PRDM16, EGR4, GATA2, HLF, ZNF80, ZNF750, SKI, FOXC2, ZNF487, ID4, EED, SOX11, HR, HOXD9, ZNF43, LMX1B, FLI1, ZNF540, GATA1, BARD1, NR0B1, ZIC1, ZNF578, ZNF138, ZNF763, GTF2IRD2B, PURG, E2F3, HOXC9, GLI2, CEBPD, HELT, ZNF146, NKX6-1, TGIF2, ZFP64, E2F7, ZNF438, TCF21, ZNF474, MXD4, LHX9, TCF4, TBX4, IRX2, ZNF771, TNFAIP3, EIF2AK2, ZNF212, KLF11, NUPR1, EGR3, JARID2, SOHLH1, ZNF334, TSC22D1, ZFPM2, FOXM1, WDR5, LIN28B, FOSB, SPIB, HLX, ZNF525, NKX2-3, RORC, KCMF1, PAX3, ZNF469, NONO, LMO2, CAMTA2, SSB, NKX2-8, AR, PBX3, SIX4, IRX6, SOX1, HEY2, ZMAT4, ETV4, HOXA10, SOHLH2, DACH1, ZNF296, CPEB1, ASCL2, MITF, NKX2-4, MYBL1, ID1, TSC22D3, MYOD1, MEIS2, MCM5, HOXD3, PRRX2, MEN1, DNMT3A, HSF4, KLF17, NR4A1, ZIC4, TBX3, POLR1H, CREB5, E2F6, UHRF1, ZNF441, EGF, FOSL1, PRDM6, KLF8, ENO1, HOXC6, MEOX2, ZNF280A, HDAC2, TLX2, IRX1, ZNF835, IKZF1, NR0B2, HNF1B, TEF, VSX1, LHX6, ZNF471, ZNF486, DUXA, TBX1, ZBTB47, ZBTB32, TCF7L2, TET1, ZNF280B, STAT5A, ZNF114, NME2, GATA3, FUBP1, ISL2, HOXB7, EGR2, TET3, SMARCB1, NKX3-2, ZNF300, RBL1, SPI1, HIVEP3, HES2, SHOX2, FOXO4, ZNF408, HOXC5, SETBP1, PEG3, FOXH1, MSX1, ZBTB12, DLX4, ZFP36, ZNF665, MKX, ATOH7, ZNF695, MBNL2, NFATC3, ZNF696, MCM2, TCF19, ZBTB20, ZIC2, TAF4, TRIB3, MNX1, NR1H4, NR5A2, TRIM16, MAL, PRDM5, ZNF707, ZNF598, ZFP2, HOXC4, TFDP2, BCL11A, ZMYND11, ERG, VAX2, PREB, ZNF280C, ZNF705A, KLF4, IFI16, ZNF439, LHX5, LYL1, STAT5B, DDIT3, PITX3, HMGA1, ZNF544, RAD51, TLX1, ZNF8, DPF1, NFAT5, DMRT3, ZNF556, CBX7, MSX2, CIITA, L3MBTL4, ZNF793, HNF1A, FOXJ1, KLF15, NFKBIZ, CASZ1, PA2G4, MYOCD, ZNF583, TFAP2C, RXRA, LEF1, NR5A1, GLIS1, HOXD4, ZNF786, HMGA2, ISL1, GLI4, ZNF331, TBX5, AHDC1, ZBTB8A, PLAGL1, FOXE1, PHB2, CREBL2, GTF2IRD1, NKRF, SEC14L2, SOX2, BHLHE41, HIPK2, MYBL2, CITED2, ZNF804A, ZNF25, MTA2, ZNF385B, NR2E3, ZNF682, TFDP1, LHX4, HOXA1, YY2, ZNF132, HOXD1, SOX21, MAZ, ZNF74, ETS2, MYBBP1A, ZNF48, RBBP7, SNAI3, NFATC1, HOXB9, HIC1, HOXA2, ZNF536, CDX1, MEF2A, NKX2-1, CEBPA, TWIST2, TBX18, FOS, SP9, SATB2, PIAS3, TIGD1, ZNF608, NFATC4, ZBTB4, FOXA3, HTATIP2, JUNB, ZFP42, MTA1, DNTTIP1, LHX1, HOXA4, GTF2IRD2, TCF3, DLX3, EBF1, ZNF239, TLX3, ZNF418, CTCFL, DLX6, FOXD1, RUNX2, IRX3, EBF2, ZNF541, ZBED4, HOXC8, AKNA, ELK4, ESRRG, NFIA, BHLHA15, ASCL4, BARX2, ZNF676, NR2F1, RFX8, RFX2, MEIS3, E2F2, ZFP3, LRRFIP1, KLF10, ZNF530, NKX1-2, NR4A2, HES6, BTG2, HLTF, SOX9, RARG, NPAS2, PAX1, NR1D1, HIF3A, ZNF550, ZIC5, SETDB2, SP100, ZNF215, EGR1, ZMAT1, HOXD11, THRB, JUND, TBX10, PRRX1, ID3, APC, ZNF880, SOX17, E2F5, APEX1, GCM1, RAX, THRA, ZNF396, EN1, ARID5A, POU3F2, TWIST1, FOXA2, ZNF727, TIGD3, HSF5, ZNF831, HOXC10, NR2F6, RBL2, FOXI2, SOX15, ZNF502, HOXB8, NFE2, FOXP1, GATA4, E2F1, MESP1, FOXP3, PGR, ZNF737, ZNF774, FOXD3, SMAD9, OTX2, SNAI2, HOXD10, ZNF521, ZNF7, ZNF662, JDP2, SALL4, MESP2, ZNF572, CEBPE, PKNOX2, OLIG1, ATF3, FOXF1, WT1, ZNF217, ZNF69, HOXA13, TBX2, EN2, CBX2, GSC, DMRT1, POU4F1, NFYA, PITX1, EHMT2, ATF5, JAZF1, GRHL1, CBX8, TP73, EZH2, HMGN1, TBX6, WWTR1, ZNF214, PRDM13, HDGF, TIGD5, EPAS1, LMO3, FOXE3, OVOL1, OTX1, ZNF175, FOXL2, ZBTB16, TFAP4, ZNF677, RORA, PPARG, ZNF587, PRDM12, PBX1, ZNF596, BCL6B, IRX4, CSRNP1, XPC, HES1, CREB3L4, FOXN1, ZBTB46, NFE2L3, ZNF513, FOXB1, ZNF121, APBB1, NPM1, TBX21, NR3C2, HEYL, OSR1, NKX2-2, NACC2, FOXQ1, ANKZF1, GRHL2, PAWR, ZNF367, ZBTB8B, GLIS2, LCORL, RARA, ZNF385D, NFIC, ETS1, ZEB1, SOX18, MEF2C, TCF20, SCML4, DMBX1, ILF3, BRCA2, ZNF597, SIX1, NEUROG2, GRHL3, ZNF623, ATOH8, FOXO1, UTF1, ZNF92, SOX13, MXD3, MEIS1, ARID3A, NR3C1, VENTX, JUN, ANKRD1, NHLH2, NFATC2, TFAP2A, NFKBIA, TTF2, TBX15, HOXD13, ZNF454, NR2F2, ZNF354C, ZNF853, LBX2, HOXB13, NFXL1, TAL1, ONECUT1, MIXL1, ZSCAN18, ZNF648, KLF2, ONECUT2, TRPS1, ZNF423, ZNF703, YEATS4, NCOA4, SATB1, ZNF366, FHL2, PPARGC1A, SOX5, LIMD1, HMGB2, HAND1, ZSCAN23, BATF2, HOXB3, ZNF93, ZNF483, KLF9, DLX1, PRMT3, RUNX1T1, SMAD7, MTA3, ZNF692, ZNF626, CREB3L1, PAX6, FEZF1, DMRTA1, KDM5B, ILF2, KLF6, SIM2, GATA5, BCL11B, EMX1, FOXI3, TRERF1, VAX1, BRIP1, ZBED3, ZHX3, ZNF347, POU2AF1, FOXF2, TBXT, PRDM15, SALL1, PDCD11, ZFP28, CCDC17, ZBTB41, ZNF704, RORB, TFEB, ESR1, MYCN, GBX2, HOXC11, TFEC, ZNF273, IKZF4, ZC3H8, YBX2, POU6F1, SMAD1, ZEB2, ZNF844, TRIM28, TCFL5, ZNF581, IRF1, ALX1, LHX2, HOXA5, HOXD8, HOXA9, MYPOP, HDAC11, HHEX, GFI1B, POU3F1, ZBED2, MEF2B, SOX4, SOX7, PAX5, TSHZ2, PITX2, BMAL2, FOXG1, FOXD2, ETV1, RUVBL1, POU6F2, IRF3
